Paper: PMC12644902
Source: Rummagene, which extracts columns of genes from supplementary tables. Genes are given as human symbols even where the study used another organism, and not in the table's order.

Column: 41598_2025_25626_MOESM1_ESM.pdf-3-node1
Genes (12): ARRB1 CFTR CKAP4 DSG2 JSRP1 LDHA NME4 PCSK9 PLK1 S100P SERPINH1 TFAP2A
